Paper: PMC3775668
Gene lists read by software from the paper's tables and supplementary files (Rummagene). Names were converted to human gene symbols, whatever the organism studied; row order is not kept.

Column: v1.xml-Table_1-Channel_type
Genes (12): TRPC6 MCOLN2 TRPV1 TRPM6 TRPC5 TRPV5 TRPC4 TRPA1 TRPM7 MCOLN1 TRPM5 TRPM2
